Gene lists read by software from the paper's tables and supplementary files (Rummagene). Names were converted to human gene symbols, whatever the organism studied; row order is not kept.

Genes (5): BAG6, C3, C4A, RPS23, RPS24
Column: mps-07-00006.nxml-Table_6-S

Paper: PMC10801534
